Paper: PMC9822106 (part 86 of 178)
Source: Rummagene, which extracts columns of genes from supplementary tables. Genes are given as human symbols even where the study used another organism, and not in the table's order.

Column: pcbi.1010761.s009.xlsx-Epi_GEMs-V2255
Genes (46): S1PR5, VMAC, NAIP, FLVCR1, ZFYVE27, ZNF77, SETDB1, ERCC5, SP1, CES1, CLEC4G, FBXO28, FES, ZBED4, HOMER1, DGKA, NRGN, ALDH2, RCOR3, CMTR1, THRA, DMXL2, PHACTR4, TMEM106B, HELZ2, TLR10, CWF19L2, S100A8, S100A13, VPS39, RAB11FIP4, FBXO38, TRAPPC5, ALG11, FLT4, LRRC17, BTN2A1, GALNT2, PHTF1, IDNK, ADAMTS4, RALGAPA1, SUPT6H, HERC6, VPS13A, ZNF222

Column: pcbi.1010761.s009.xlsx-Epi_GEMs-V2256
Genes (45): NR2C1, BKGD, LETMD1, MLXIP, VPS41, ASCL2, GNG11, PCNX1, APP, LIPT2, ZNF880, BCKDHA, TXNIP, ARRDC2, REM2, LIPE, ALDOC, NBAS, SLC36A1, SNX9, LRRC8B, GZF1, PPIF, ELK3, KAT6B, NRP2, PITPNM1, DHX57, TOB1, INPP5B, ANAPC1, TMEM181, NLRX1, CERK, ARFGEF1, RELT, LGALS8, ZC3H4, OAS3, COQ10A, METAP1D, NIPBL, ZNF77, GJB2, NSMAF

Column: pcbi.1010761.s009.xlsx-Epi_GEMs-V2257
Genes (45): ORMDL3, CEP135, NAP1L5, JDP2, ERMAP, BANP, TNRC18, NMT2, PRKCD, ZSCAN12, SLC30A4, H1-0, NEMP2, KRT6A, ING3, CXCL1, PTP4A3, ZFX, C3orf62, IGFBP7, GTPBP2, MRPS24, TSPAN5, NEIL2, MAP2K7, RASSF4, PLA2G6, PARP12, TAF4, GIMAP7, COA6, SMIM8, CPQ, DENND2C, CHML, PNPLA6, CA13, OVOL1, DMTF1, PIK3R3, FCRLB, PHTF1, ZNF606, CMPK2, ENO2

Column: pcbi.1010761.s009.xlsx-Epi_GEMs-V2258
Genes (45): TMPRSS11B, RASA1, TLR8, RNASEK, ZBTB1, ZNF142, PNPLA2, TMEM191B, UBR4, FAAP100, UFL1, ZNF324, SIPA1L1, VEGFA, HMBOX1, FRAT2, VHL, SLC7A7, CIPC, NEDD1, MKNK1, CSF2, DNASE1L3, CD1C, MAML1, STK26, NBPF9, EPC2, LPAR5, GCNT2, UBE2W, FUT4, GJA1, OSBPL7, TAOK2, TINAGL1, FKBP11, DGCR6, SLC35A1, ZKSCAN2, PPFIBP1, RPS6KA3, ANO9, ZNF557, MATK

Column: pcbi.1010761.s009.xlsx-Epi_GEMs-V2259
Genes (41): SUSD6, AGTPBP1, AGA, CCNT2, HAUS3, B3GAT2, RARA, SPARCL1, FRAT1, DNAAF1, XRRA1, USP22, C2CD4B, GAB1, EGFL7, ACP3, MUC16, OXNAD1, ZNF41, CNPPD1, SNX22, TDP1, RIPOR2, ZNF180, PTPRE, RAB12, HSPA6, CAMTA2, CD74, FOXK1, SKIC2, ARMH3, ABTB3, GDPD1, EMP2, CERT1, EP400, PLPPR2, H2BC21, SESN2, MZF1

Column: pcbi.1010761.s009.xlsx-Epi_GEMs-V2260
Genes (42): VPS36, FOXP4, GPD1L, VWA5A, NBPF11, TRMT1, DYRK1A, CAMKK2, AP1S3, MEMO1, PHAF1, FCER2, OTUD3, COQ10A, YJU2B, TAF1C, CUL9, ARFGEF1, EHBP1L1, ZKSCAN3, FAM111A, S100PBP, KLHL17, NXF1, TSPAN1, MAVS, RTKN2, LY6D, DIS3L2, RFX2, BAHD1, KLHL24, ULK4, PHLDB3, FCHSD1, SGMS2, IKZF5, ARAP1, SEC23IP, USP35, HERC3, HOXB4

Column: pcbi.1010761.s009.xlsx-Epi_GEMs-V2261
Genes (40): ITFG1, WDR37, NRL, MIA2, IL4I1, IREB2, RAB27B, ASB1, PHAF1, EHBP1L1, CMC1, ZNF551, TRIM52, ZNF559, FGD2, TMUB2, NCF2, GATAD2A, TPCN1, SFRP2, DMTF1, MIGA2, RLN2, MON1B, MAP7D3, KLHL36, SRCAP, SFT2D2, NLRP2, UBE2G2, NOL9, NPAT, TRANK1, TMEM131L, SNX22, PARD6A, ADAMTS6, SEC16A, SLC17A5, BAG5

Column: pcbi.1010761.s009.xlsx-Epi_GEMs-V2262
Genes (45): MFSD8, ZNF708, BGN, CPT1A, PPP3R1, HERC2, SETX, SAMSN1, CTSK, MDK, ZNF577, LMTK1, SETD1B, TPRN, SOD2, GRK5, TMEM63A, POU2AF1, FMNL3, CHMP6, SAA1, POM121C, ZNF552, CHFR, MAP3K3, NCBP3, FLVCR1, SAMTOR, IL6ST, H2AC25, ARID3A, HECTD4, OPN3, CCL2, ARL8B, ZNF841, CCDC9, PHF12, ARL17B, ZNF445, ZNF467, FEZ1, PECR, MAP3K7, MMP23B

Column: pcbi.1010761.s009.xlsx-Epi_GEMs-V2263
Genes (46): TDRD9, ZNF362, IL1B, SFRP4, MIIP, UBE2G2, PTPRJ, RANBP9, PBX3, LTA, DNMT3A, ZNF865, SCYL3, UBE2S, RBKS, SERPINB8, CES4A, KCTD20, ZNF703, RNPC3, DYNC2I1, BICRAL, PAQR7, KLHL8, RAB4B, MMGT1, HMBOX1, DPF3, SNX30, PRKACB, KRT1, COL4A2, MAP7D3, PILRB, SMAD9, WDR5B, BMI1, HARBI1, ARID3A, HAL, ZNF506, WNT5A, ZC3H7A, ZNF793, UBR2, TGFBRAP1

Column: pcbi.1010761.s009.xlsx-Epi_GEMs-V2264
Genes (45): FUT8, OAS2, COA6, UACA, SRD5A3, CENPT, ZNF790, B3GNT5, RBM12, BCAS1, TLR10, NUP58, PRCD, ATE1, IER3, KANSL1L, ZNF419, KRABD5, USP12, CLDN15, BICD1, MESP1, OAS1, RCAN1, DHX30, ZC3H7A, CHST13, SERPINB4, TMEM192, ZNF775, SYS1, RPRD1B, RLF, ABCC1, PTGER2, NUFIP2, FKRP, UBR1, SAMTOR, NAPB, GLMN, PRSS22, SPATA33, STK38L, ARHGEF7

Column: pcbi.1010761.s009.xlsx-Epi_GEMs-V2265
Genes (48): SCN1B, STAMBPL1, TUBGCP6, EGR3, USF3, SIPA1L3, NKG7, KLHDC7B, KRT6C, ZNF770, NCF4, CNOT11, DENND4A, CYB5R5, ABHD10, DIP2A, TBP, ARMCX5, KANSL2, LRRC28, PPP1R15B, SLC9B1, PAFAH2, PLCG1, DHFR2, MAN2B2, SETDB2, ARMC5, AGAP6, ACYP2, ABHD14A, DNAAF2, KDM4C, PRKACA, ZNF540, MYL2, CXCL6, MED23, ZNF432, AIF1, MANBA, SAMTOR, ZNF234, ARSD, MXD1, ITGB4, NOMO3, IL11

Column: pcbi.1010761.s009.xlsx-Epi_GEMs-V2266
Genes (43): UQCC5, ZNF646, OXNAD1, TXNRD1, GOLM2, BRPF3, DSG3, RPL7, BRD10, CTC1, SLC18B1, SGSM3, C19orf38, RAMP1, CATSPERG, OAS3, ARHGEF2, LIPT1, RNF44, SAMD4B, TOM1, INTS6L, DNAJC13, ITGAX, ASRGL1, MUC4, NFKB1, SMAD1, TRIP12, GABPA, LOXL1, CDK19, CUL5, H2BC21, MMP9, H4C8, FRMD4B, CYP4V2, XPO7, BICDL1, USP32, RNF125, SLC26A2

Column: pcbi.1010761.s009.xlsx-Epi_GEMs-V2267
Genes (47): NFAT5, FBXO48, SBK1, RAB27B, SLC20A1, ZNF345, GNG2, BCAS4, TSPAN5, BKGD, PAXBP1, RHOT1, APOE, HFE, CTCF, STEAP2, POU2F1, SH2D3A, NHSL2, COX18, FSAF1, SP4, DENND3, ETV2, RBBP5, KANSL2, HES1, ADAM17, VWF, UMAD1, ELMO2, HIPK2, DHFR2, TDRD9, H2BC15, RAB13, TAF1C, SST, ZNF394, ECM2, SCLT1, AP1G1, DENND1A, ACTA1, PUS7L, ZNF786, FKRP

Column: pcbi.1010761.s009.xlsx-Epi_GEMs-V2268
Genes (40): LRRC58, CASP2, NINL, TMLHE, DDX51, PPP1R15B, CD52, OSGEPL1, MYO15B, SESN3, BORCS5, STAB1, ZNF841, VNN1, STC1, OGFRL1, NPL, GNB5, PPP3R1, NEK7, ABR, FOXN2, PRKCB, WDSUB1, CMIP, ZNF432, CRTC3, LCN2, FLT1, KCTD7, MNMIP1, CATSPER2, CFH, ELF4, PTTG1, CTBP1, DXO, TPCN1, RNF19B, DHX57

Column: pcbi.1010761.s009.xlsx-Epi_GEMs-V2269
Genes (44): GTF2H2C, TIGD7, CBX7, ZNF692, CLASP2, GPR137B, SEPSECS, GMPR, SLC5A3, POGZ, PROSER1, CAMK2D, CRTC3, MAP2K6, GPR27, GBA2, VCAM1, FICD, ADM, SMARCC2, NQO1, AURKB, ERCC6L2, LIPT1, RFNG, CLEC16A, LMOD3, TMEM204, PPP1R3F, SMG5, GPRC5A, ITPR1, KRT8, SNAPC4, AARSD1, ADAMTS1, ANTXR2, LRRC28, COL1A2, ZC3H12A, TCFL5, CDADC1, TCTA, DDIT4

Column: pcbi.1010761.s009.xlsx-Epi_GEMs-V2270
Genes (47): EGFL7, NUP58, LRRC58, RUNX1, ITPR2, PPP3CB, MTMR12, CUTC, STARD3, ZNF169, TSC2, DKK3, CLDN5, NEDD9, DHX38, RHOU, LMNA, DENND2C, NSUN6, KIAA1328, ESCO1, ATAD2B, CLK2, ING3, CHD1L, BACE2, PLAGL1, ZMAT3, ZNF689, PGBD2, MAP3K5, ZNF770, MSLN, EEIG1, RAB13, GATA3, SENP3, FUCA1, NOL12, HAUS3, CREM, KLF9, HIPK2, IL36RN, THBS1, CLMN, CCDC159

Column: pcbi.1010761.s009.xlsx-Epi_GEMs-V2271
Genes (41): MTM1, CCDC18, SKI, CNOT6, EIF5AL1, TIA1, SAMD1, IST1, ZNF83, CYB5R1, DOCK9, SLC9A8, ANPEP, FAM43A, TMX3, PIM2, MRNIP, ATP11A, ZNF786, ZNF780B, ZNF324, ERCC5, UBE2V1, EDRF1, SOS1, IL21R, PHKG2, DMXL2, WARS1, NAIF1, RRM2B, TMEM176B, OCEL1, FASTKD5, ABCD1, RETREG1, PIKFYVE, RNASE1, CYP24A1, ELF4, KRT15

Column: pcbi.1010761.s009.xlsx-Epi_GEMs-V2272
Genes (47): CAVIN2, COL15A1, TUBB6, PRR5, SAMD4B, NBPF14, NAA40, KLF10, PIK3R3, UBE4A, PRPF39, RFX1, PDPN, ZNF615, ASB1, CAMKK2, ELL2, MIGA2, DGKD, NEIL1, CES1, ARRB1, TRMT6, F8, PCNX1, HSP90AA1, ZNF80, ARSB, ZNF274, MED29, NREP, HBEGF, THAP6, TBC1D5, ZNF117, ADTRP, YPEL1, ZNF528, TAOK2, HACE1, LYRM7, CCL4L2, ALDOC, GALC, PNPLA6, FBXL3, ZNF776

Column: pcbi.1010761.s009.xlsx-Epi_GEMs-V2273
Genes (46): RASD1, PPP1R9B, RAB37, CWF19L1, CSF2RA, CCDC136, CTSO, ZCCHC2, PCNA, GEM, EGLN1, MBTD1, APAF1, CXCL9, C9orf72, RNF4, CEBPB, TRMT2B, KLHL27, SLC46A3, CDKN2AIP, FLCN, ELF4, AHI1, FRYL, FSCN1, TOB1, CWC22, TSPYL4, TBC1D5, RANBP9, TRIM66, ZNF766, DCUN1D1, GCC1, MYSM1, CPAMD8, ZNF865, CCDC50, EXOC1, CD300LF, SYNPO2, CORO7, CXXC5, KDM6B, GDAP2

Column: pcbi.1010761.s009.xlsx-Epi_GEMs-V2274
Genes (44): KLHL15, METTL4, SOX4, ZMYND11, CCDC9, SLC18B1, AVL9, GAPDH, PURA, SESTD1, FYRD1, STARD4, DNAJA4, CCDC102B, MAP3K7CL, AP1G1, TNIK, ME2, ARID3B, NUP43, TRIM4, NIN, RBP7, MRE11, ARMC7, ZNF398, FOLR3, EXOC1, TBC1D14, SAA1, SYNE2, ZNF552, RARRES1, ST3GAL6, SLC9A6, PLPP3, MAML3, MKNK2, GBA2, CASC3, XKR8, KRT14, PFKFB3, SHROOM1

Column: pcbi.1010761.s009.xlsx-Epi_GEMs-V2275
Genes (45): ZMYM5, CAV1, SPOPL, PKN2, MPPE1, MTMR10, NCOA2, TAPBPL, ZBTB11, ENTPD4, UBXN11, CNOT8, PLXNA3, TK1, DSP, DGCR8, LYL1, SMAD1, WASHC1, ZNF512, WDR26, SNTB2, UBE2C, GDAP2, SERPINB5, UBR3, UVSSA, ARFGEF1, TRAPPC2, DOCK9, RCBTB1, ACVRL1, TAGAP, MAPKAPK2, MPHOSPH9, TBCD, LETMD1, SEC23A, IDNK, POLRMT, ZNF785, LCOR, SERAC1, ID4, RTP4

Column: pcbi.1010761.s009.xlsx-Epi_GEMs-V2276
Genes (44): ZNF75D, DENND10, RPGR, NADSYN1, CASD1, CCDC80, CPEB4, JAK3, DUSP14, FYCO1, S100A2, ITGB6, LMOD3, NUP107, L3MBTL3, ACCS, DGCR6, FAR1, ZNF569, HIVEP2, DISC1, ANKRD17, RFX7, TSPAN13, FBXO33, CREBBP, PDLIM1, NR3C1, COL6A1, CLK4, TLE3, HDAC7, SLC25A35, MYCT1, ALKBH6, GABARAP, HELZ2, TTC38, CUL5, CENPV, SLC8B1, PPOX, HMBOX1, GAS7

Column: pcbi.1010761.s009.xlsx-Epi_GEMs-V2277
Genes (43): WDFY3, BICD1, ECM1, LPCAT2, ZNF624, CEP192, ZNF362, HAS1, ZNF765, NFATC1, PLCG2, SLC25A37, S100A8, PLEKHH2, ZNF224, USP11, DOP1B, C12orf76, ZNF445, TFEB, RELL2, LPGAT1, CHST15, TIGD1, ARL4C, ZNF18, GPA33, SOS1, TBC1D9, PPP1R3B, ASXL2, NR2F2, LRIF1, TNFRSF13C, TNRC6A, CRIM1, IL17RB, GAN, CTDP1, DDX39B, SMAD7, MTG1, LEAP2

Column: pcbi.1010761.s009.xlsx-Epi_GEMs-V2278
Genes (45): ZBTB40, ARHGAP12, BGN, SF3B3, MRPS31, EZH1, HIPK3, ITFG2, PTPRO, IL13RA1, ANKRD42, LINS1, MMEL1, NIPAL3, SERPINB8, NFYA, NFKBID, SMAD4, MB, SLC30A1, FKRP, RNF111, USE1, SYCE1L, MPZL3, DCUN1D1, WDR5B, KAT6A, ARHGAP29, TCF20, EIF3C, PERP, SFMBT2, ZNF525, NMT2, CACNB1, CAMK2G, ZNF784, NDRG1, CAMTA2, LTO1, CSNK1G3, CD248, NUP153, CDADC1

Column: pcbi.1010761.s009.xlsx-Epi_GEMs-V2279
Genes (45): TBP, AKR1C3, SLC9A6, PITX1, FBXO11, GAS7, CYSRT1, ZNF26, MRI1, FBXO44, FYCO1, H4C8, MMEL1, PHF3, IGF1, GRN, THAP7, TMEM106A, NAA16, ZNF148, CNR2, ARSA, TSC2, GK5, USP49, ZNF280D, ZNFX1, TEPSIN, ITGA6, RGS1, MTERF2, XPO7, MEF2D, METTL16, DGKQ, NBN, HMG20A, CXXC1, ATP6V0A2, TNFRSF12A, ZNF510, SFI1, TRIM52, C5AR2, RAPGEF1

Column: pcbi.1010761.s009.xlsx-Epi_GEMs-V2280
Genes (40): BNIP3, KPNA2, PLCH2, SWSAP1, STAT5B, POLR3E, INPP5B, GM2A, MYEF2, HCFC1, HECA, LRIG2, MTHFSD, IGSF22, VPS52, STRN3, ZNF222, PLCG1, KLHL24, NSUN3, VPS13A, CHORDC1, GHRL, PPM1F, HAUS3, FHIP2B, SYNGR1, IRF2BPL, LAMA4, FBRS, TRAPPC10, RPRD1B, ZNF26, GMPR, KANSL1, TMLHE, ZFAND2A, ZBTB33, ADARB1, RRN3

Column: pcbi.1010761.s009.xlsx-Epi_GEMs-V2281
Genes (50): RGP1, IFI27, PDIK1L, PTCH1, PARP4, SPOPL, SECISBP2L, AKR1B10, PRRT3, PDGFA, MTHFSD, GAB1, CLK4, CLIC3, SMNDC1, ARMH3, PRKAB2, ZNF875, NIN, ELN, SDC4, TAPBPL, TGFBI, CBX7, APC, CEP192, ZNF568, CLDN11, POC1B, CCDC186, SLFN13, PXK, TASOR2, INPP5K, GALT, KRT81, ADGRG5, BAG3, VPS13B, NDST2, CACUL1, SH3BGRL2, MAFF, HCFC1, TRIM13, SPSB2, ADCY7, NCAM1, SMARCC2, ITIH5

Column: pcbi.1010761.s009.xlsx-Epi_GEMs-V2282
Genes (48): KDM2A, ZNF264, PIEZO2, STN1, SBNO1, COL1A1, NUAK1, MARK2, BCAT1, ETV1, MED14, BANP, PPP6R3, DEGS2, CHST13, MRPS31, KIR3DL1, TUBA1C, SEC24C, CA9, ASRGL1, SETD1B, ZNF397, RGS9, MCOLN1, MNMIP1, DRC8, LTN1, PTP4A3, CLEC7A, ZNF282, TMEM170B, SETD2, XIAP, SF3A2, EXOC6, GNLY, LTC4S, AMT, USP49, ZDHHC17, GPAT4, TMEM143, LRIF1, ANKS3, IL1RAP, KANSL3, WASHC4

Column: pcbi.1010761.s009.xlsx-Epi_GEMs-V2283
Genes (44): GDAP2, RPS6KA4, SCAF8, TMTC2, CLDN4, HEPHL1, PHC3, C2orf42, OAF, TSPYL4, EIF2AK3, SHISA2, MAST3, RAD9A, CMKLR1, H4C16, PIP4P2, FMO4, LDLRAP1, SETD1B, DISC1, KLHL20, CALD1, JSRP1, BLTP3A, RPS6KA3, RFX2, XAB2, UBE2V1, UHRF2, DNAAF9, NAA25, CFAP410, SWSAP1, DNAH1, SIMC1, TPK1, ZNF776, ARHGEF11, SAA2, UVSSA, CCNL2, GTPBP2, SUN1

Column: pcbi.1010761.s009.xlsx-Epi_GEMs-V2284
Genes (45): FLVCR2, MCOLN1, HERC6, ADARB1, ABLIM1, PREPL, PNPLA6, PHF8, FOXP4, ARHGAP19, SNTB2, ZNF668, AP4E1, MYH11, UBR2, SDC4, NAIP, LMNA, RAD17, GPANK1, MEMO1, SERPINB9, SLCO2A1, KANSL2, ADPRM, USP9Y, HTRA3, SOS1, BLOC1S3, GBP3, CPVL, SLC38A9, SNN, PRKAG2, CD69, YLPM1, RAMP1, DBT, RANGRF, LIMS2, LPCAT4, IRF2BPL, ANKHD1, PASK, NAGA

Column: pcbi.1010761.s009.xlsx-Epi_GEMs-V2285
Genes (44): HOXB3, BST1, RARA, WDFY3, ZNF248, ABHD2, ZNF589, NLRP1, KRT14, EPB41, ANGPT2, LMO7, E2F3, RIC1, PLAGL2, H1-0, ASNSD1, CAAP1, METTL15, SP4, FHIP2B, RDH11, ZSWIM1, MTMR9, SC5D, DENND4A, TMEM40, RFX5, STEAP2, HELZ2, RPS3A, TFE3, B3GNT2, OSCAR, CXCL14, KLHL28, INTS3, EMSY, EID2B, ANKRD36, HEXIM1, PLXNB2, PI3, DCP2

Column: pcbi.1010761.s009.xlsx-Epi_GEMs-V2286
Genes (43): CALML3, IER5L, CREM, STAU2, CPA3, ID3, C2CD5, PPP1R3F, KLHL8, ST3GAL1, IL33, SLC25A53, RBMXL1, TANGO6, SPAST, LRRC7, TSLIG3C, ADGRL2, RUBCN, TMED8, RPS27, S100A14, PCDH17, DNAJC10, PCYT1A, POM121C, OASL, LILRA1, SYNM, C1orf174, MAST4, PGF, HTT, ZNF100, TMEM245, SH2B3, AP4B1, TET2, C3orf38, VPS8, ANAPC1, PITPNC1, HEXIM1

Column: pcbi.1010761.s009.xlsx-Epi_GEMs-V2287
Genes (47): ASPM, ITGA1, RPRD1B, CTC1, SF3B3, CCNA2, SPAST, HACD1, SMG7, ATXN1L, ZNF136, RBP7, POLRMT, RBM26, ZNF445, AGAP6, PCGF3, PBRM1, PLEKHA2, ZNF595, SLC2A6, MAML2, CYTH3, CALCOCO1, STRN, F8, TRIM4, SETD6, GOLGA8Q, PLAU, ZNF671, PDE6B, ZNF770, COP1, VMAC, ZCCHC24, CWC25, NBPF10, SLC38A9, CBFA2T3, COG5, AKAP7, ABCG1, MAP4K2, UBE2V1, IL4R, ZBTB33

Column: pcbi.1010761.s009.xlsx-Epi_GEMs-V2288
Genes (47): CDK5RAP1, MORN3, TCAP, ORC2, SP140L, FAM117B, JAK3, FBLN1, PLAGL2, TINAGL1, FNDC3B, BTBD9, MOSPD2, MAST3, GAS6, SLC30A7, G2E3, ZNF324, DSTYK, YY1AP1, CISH, TRAF3, ZNF766, KLHL28, TRIM41, HELZ, SETD7, TSPAN13, SCG5, APCDD1, MAP3K12, TTC12, FAM199X, SPI1, TBP, SLC7A6OS, STIM2, HELB, ADAMDEC1, RBM26, ZDHHC18, RRAGB, MCTP1, USP25, MED13L, DOP1B, FAM3D

Column: pcbi.1010761.s009.xlsx-Epi_GEMs-V2289
Genes (44): NBPF12, SAA2, ZNF841, CLIP4, PIDD1, FNDC3B, DENND6A, LFNG, HPS3, APMAP, PIK3C2A, RASSF7, TRAF6, C9orf72, ZNF484, NLK, TRERF1, SERPINI1, TOX, GMEB1, IL6, KDM6A, CKAP2, BTBD7, CTSZ, TMEM33, FXYD1, SGSM3, CALCOCO1, LST1, UBXN7, FHIP2A, PPTC7, CEBPA, DHX8, STRBP, CPAMD8, CTSV, ZNF180, SLC25A30, ZNF335, EHF, GRIPAP1, WBP2NL

Column: pcbi.1010761.s009.xlsx-Epi_GEMs-V2290
Genes (45): TBC1D20, TTL, ARRDC3, MALT1, HSP90AA1, CHFR, GPR162, NEU3, ZNF211, CACUL1, PGF, DSE, TPM1, UBE2V1, RFX1, FEM1A, SLC30A7, TCEANC2, TSC22D1, MCM7, HCFC2, STC1, JAZF1, THRA, QRICH1, DDI2, RAB21, ANK3, ATF5, PDE9A, CTDP1, SHTN1, PDZD8, IL17RA, IL6, MON1B, ARHGEF26, FGF7, NXF1, RIPOR2, C5AR2, WWP1, ZNF564, DNAJC16, ANGEL2

Column: pcbi.1010761.s009.xlsx-Epi_GEMs-V2291
Genes (41): FGD4, KIF13A, ABHD17A, CLASP2, USP4, KANSL3, ORC2, SLC24A1, NEIL2, RBM41, SMAGP, SAMD8, CDK11A, IER3, CBL, AP5M1, CLCN7, GRIPAP1, GIGYF1, UBR3, POLG2, ZNF736, TUBB6, TMED8, SERAC1, VPS13D, ZNF439, KLHL8, CLK2, PRIMPOL, DCAF16, CCNG2, NCF4, RGS14, OGFRL1, DUSP5, SLC35E3, FASTKD5, EIF4E3, URGCP, LMBR1L

Column: pcbi.1010761.s009.xlsx-Epi_GEMs-V2292
Genes (43): KANSL1, SNN, GOLM2, NCBP3, SENP3, DCAF5, RTP4, NATD1, GPHRB, HSPA6, UBE2Q1, ORC2, SAT1, PITPNM1, H2BC15, AP5B1, DYNLL2, SELENOP, PRKCE, RASGRP3, ENG, ZXDA, EVI5, TCF7L2, PPP3R1, MAL, NSMAF, HACE1, ZMYM3, RP9, ZNF316, VCL, HOMER1, TFE3, SNAP47, ZNF518B, KANSL3, CEP128, SNX10, OBI1, ADHFE1, KMO, SVIL

Column: pcbi.1010761.s009.xlsx-Epi_GEMs-V2293
Genes (42): ERN1, MCM9, TSHZ3, WWC3, NBPF9, HPS3, ZDHHC6, SDR39U1, S1PR5, CDK5RAP1, CARF, FOXO4, SLX1A, CHRNE, MAML3, PILRA, NAAA, UBE2G2, RAI14, SMAD1, CCNT2, ABCB10, FHIP1B, DSC3, KCTD12, MRPL10, RBM22, PCSK5, TSPAN7, CCDC28A, ETFDH, MBTD1, ZNF333, RXRB, COG5, ZHX3, RFX7, PAX5, TEPSIN, LGALS2, BLOC1S6, SOCS7

Column: pcbi.1010761.s009.xlsx-Epi_GEMs-V2294
Genes (40): PI16, MAN2C1, MTM1, IPO8, VCL, TMEM191B, ERMAP, PSAP, TRMT10B, DUSP23, SOS2, CDKN2AIP, SLC7A6, TM4SF1, ACYP2, WWP1, SERPINA1, ZNF7, SUSD6, QTMAN, MSMP, S1PR2, GJA1, IQSEC1, SPAST, FHOD1, BRD9, TMEM168, AGK, MTERF1, ARHGAP25, CRADD, EML4, PHTF2, POMT1, FAM53C, ZNF770, DENND2D, EHBP1L1, STAM

Column: pcbi.1010761.s009.xlsx-Epi_GEMs-V2295
Genes (43): TRIM4, NLRX1, RARRES1, CPSF7, COQ7, MED26, LILRA2, PTPRE, BST1, IDE, COL12A1, CSTA, RIN3, CST7, PIKFYVE, ANGPTL2, METTL17, MED14, GATAD2A, RNASEL, DCTN4, USP9Y, QTMAN, ZNF517, ACAP3, VMAC, PTCD3, METTL4, PDLIM4, FBXO11, ZNF211, ZNF561, CEP120, PLEKHG3, PRKX, WDFY3, ANKRD27, OTUD3, ID3, NOTCH4, AGMAT, HDAC4, RAB9A

Column: pcbi.1010761.s009.xlsx-Epi_GEMs-V2296
Genes (43): MMP2, TRMT6, ASNS, NUAK2, ZNF678, SDE2, CENPM, ABHD15, S100Z, RNPC3, EML3, AOC1, ACBD4, WAPL, RAB27B, COQ7, ARAP3, ACSL1, S100A7, KLHL9, UBE2C, MYBL1, URI1, CDH23, B3GALT4, CRACR2A, CBR4, ZNF426, GNA13, FHL1, PYGO2, CORO7, LDLR, ZNF431, EAF2, TXNRD1, XPNPEP3, EPHA2, RNF144B, KLHL24, SOS2, AFAP1L2, GASK1B

Column: pcbi.1010761.s009.xlsx-Epi_GEMs-V2297
Genes (48): CENPT, SOX4, SENP3, ST3GAL1, TGFBRAP1, ETV3, TRAPPC5, RECQL, CACNA1A, TCF7L2, TNFAIP2, MARK2, CD96, SETX, ZBTB44, SECTM1, CLEC7A, MTMR4, SGMS1, ACTA2, PABIR3, CUL4B, LILRB3, ZNF654, RBM26, HSPA1B, BORCS5, NRAS, TGM2, HTRA3, NOL9, PITPNC1, RB1, PSAP, ITPKB, URI1, OXNAD1, JAG1, METRNL, SWT1, BRAF, CLDN3, WDFY3, PIK3C3, CNKSR3, NOL10, OMA1, RELL2

Column: pcbi.1010761.s009.xlsx-Epi_GEMs-V2298
Genes (44): LRCH3, SDC2, TLR6, PARP8, ATF7IP2, CATSPER2, ZCCHC18, CLN3, MPPE1, MCTP2, ZNF184, APOBEC3C, ZC3H8, MZF1, SLC37A3, TSPAN4, ZNF143, ITGB6, CCL19, RAB27B, ZBTB1, SS18L1, EXTL3, MAPK11, CD300LF, AP5Z1, NDOR1, RAB30, GTF2B, CPD, ELMO2, EHMT1, TIGD1, ZNF468, GNPAT, RGS3, RENBP, LGALS3BP, TNFSF13B, PLPP1, SMG5, OMA1, SLC11A1, ADH7

Column: pcbi.1010761.s009.xlsx-Epi_GEMs-V2299
Genes (48): DST, CLEC4D, ARHGAP24, PDS5A, TEPSIN, NOMO1, SIRT1, KMT5B, RUBCN, ABCA7, POLG, PRKRIP1, PRMT9, ZNF224, H4C3, GATA2, EDN2, TARS3, OCLN, ZBTB2, RAI14, ZNF217, CAMK2D, TNFRSF10A, TMEM143, ZKSCAN2, GATAD1, TBC1D14, TXNRD1, NIPAL3, ANKRD36C, CASC3, RC3H2, MEGF9, SLC24A1, GIMAP8, ENTPD4, CKS2, NUDT19, FCMR, GRAP, ZNF548, CENPV, UBXN11, SUN1, USP28, FHIP2A, LRP3

Column: pcbi.1010761.s009.xlsx-Epi_GEMs-V2300
Genes (42): TOR1AIP1, LRRC27, SKIC3, CDC42EP3, TCTA, KLF2, PDLIM1, NAAA, WIPF2, CCNL2, TRAPPC9, TWIST2, CCR7, OLFM2, HYCC1, XKR8, PRSS27, ACLY, THAP5, VEZF1, LAMA4, SAMD9, ISG20L2, CDKN3, MTMR11, BLTP2, TYROBP, ANKS3, CCND2, MON2, SMOX, P2RY11, DENND4C, CTSK, RXRB, UBE2W, SULT1A3, ENG, AKAP10, ZFYVE27, LYNX1, IVNS1ABP

Column: pcbi.1010761.s009.xlsx-Epi_GEMs-V2301
Genes (43): ZNF354B, KRT18, ELL, RFXAP, FCER1G, RABL2A, ZBTB33, LIMD1, IGFBP2, TRIM13, ZNF276, R3HDM1, HDAC7, TRAPPC2, LIPH, TCF7L2, CD93, ADGRG5, ZNF527, RASA2, N4BP1, UCN, TMED5, CSF2, MMP23B, OMD, LAYN, PHF7, TMEM260, GZMB, BLTP1, TCAF2, PIP4P2, MGST2, NCOA2, ACAP3, ZNF799, CTBP2, JMJD6, TUBB6, ASXL2, CEBPA, TC2N

Column: pcbi.1010761.s009.xlsx-Epi_GEMs-V2302
Genes (43): NATD1, ARL14EP, SGK1, PROB1, LMBR1L, PDPK1, WDR44, FAM111A, LRIG2, MROH1, MAP2K4, MTUS1, CTBP2, NBPF19, AKR1C2, RPUSD2, VTI1A, CD40, GADD45A, TIFA, SKI, CD74, OTUD1, FHIP2B, PHLDA2, BTN3A1, ANKRD37, CYB5D1, TMEM158, KDM3B, PARP6, CCDC126, MYBL1, CHUK, ZNF652, BRD10, STXBP3, ANKMY1, SPRR1B, PLXDC1, ZC3H12D, GM2A, DHFR2

Column: pcbi.1010761.s009.xlsx-Epi_GEMs-V2303
Genes (48): VIRMA, QSOX1, XPO6, TAB3, SEMA3A, PRPS1, METAP1D, DCAKD, ADH7, PATL1, ZNF862, NFATC1, NSUN3, CSNK1G3, JAZF1, YTHDF3, USF1, DGKA, NPC2, EGLN1, PSMA6, FGD3, WBP1, ATG2B, MEF2D, NUMA1, FILIP1L, HEMK1, ZNF595, MX2, ACSF3, TGFBR3, GCNT4, XRCC4, DENND6A, SPON2, PHF8, CERK, BCL2L14, ZNF26, TMCO6, POC1B, CEPT1, ABHD13, RLN2, ZSCAN18, TAPT1, RAB2B

Column: pcbi.1010761.s009.xlsx-Epi_GEMs-V2304
Genes (43): N4BP3, BTBD9, MATN2, CCL28, ITPK1, STARD3, TRIM25, SERPINF1, OPN3, CD14, PHKA2, CDK1, SPAST, ADAP2, MSL2, KDM5D, MTO1, OSBPL5, KREMEN2, PIK3R1, DOCK9, GABPA, ASXL2, TNKS, MXRA8, LPCAT2, ASPSCR1, ASXL1, LPCAT4, KMT5C, SCAPER, ZNF524, UBE4A, SLC25A44, STK24, ACKR4, ZNF689, NOL10, ATXN7L2, ZYG11B, CYB5D2, POLRMT, BLTP1

Column: pcbi.1010761.s009.xlsx-Epi_GEMs-V2305
Genes (43): GGA2, TMX3, KANSL3, PRKAB2, CDHR3, LAMB1, RNF214, RCBTB2, STMN3, ME2, DNAJC10, GRAMD4, DCAF1, POC1B, DGLUCY, FAM76A, NUFIP2, PDP1, ARHGEF7, USP33, SLC39A8, ELMOD3, THEM4, DLG4, CRKL, CD302, LMBR1L, ZNF692, TGFA, PPOX, CORO1C, RHOV, PATL1, SPIN4, CEBPB, PIDD1, S1PR3, TUBGCP2, ZNF263, TMEM209, DUSP18, TBC1D2B, RNF14

Column: pcbi.1010761.s009.xlsx-Epi_GEMs-V2306
Genes (44): EFR3A, WDSUB1, B4GALT5, ZNF707, TNRC6C, TUT1, CYB561D1, ANKRD27, TTC31, RBM15, RHOBTB3, ZBED4, VPS11, PRCP, SPOCK2, PPP1R12C, RAB24, CXCL11, ZNF345, PCYT2, ITGB8, MOSPD2, DDX39B, ATE1, SLC5A3, SRRT, MIEF1, RANBP2, PHF8, GBP5, GZMH, CYP4V2, CITED2, RBM14, SNX30, NAF1, USP19, STXBP4, ZNF507, NNT, PPP1R9B, IKZF4, DZIP3, HYCC2

Column: pcbi.1010761.s009.xlsx-Epi_GEMs-V2307
Genes (42): SSX2IP, BCDIN3D, PARP12, CAMKK2, ISG20, HSPH1, PARP8, GDF15, PEX26, TAF13, C18orf32, ZSCAN18, PCED1B, APAF1, B4GALT1, KRT78, INPP5B, TRANK1, ANKRD28, FBRS, STX3, LRIF1, ZKSCAN8, CLASP1, CD1D, DIS3L2, SPIN2B, PITPNC1, TRIM41, EGLN1, NFIL3, ACTB, G0S2, TBC1D25, ZNF721, ABHD13, CES4A, ZFP90, RNASE7, ZNF776, SAMD1, RIMKLB

Column: pcbi.1010761.s009.xlsx-Epi_GEMs-V2308
Genes (43): GATAD1, CPAMD8, MYLIP, TNFRSF10D, EPB41, MGLL, FGD4, SMAD4, HSPA6, CWC22, TOP3A, PRELP, APOBEC3C, COG3, TMEM100, BTG2, ZNF830, KLF8, CIMIP2B, ATP6V1E2, MMP25, TUBB6, SLC25A44, ERCC5, ZNF792, RPS6KA5, AXIN1, TLE4, TUBGCP2, PDP2, LRIG1, AKT2, WAPL, SMARCD3, SUSD6, COG5, ZNF862, NHLRC4, RSAD1, SPOPL, SPRR2E, TIPE1, IQCN

Column: pcbi.1010761.s009.xlsx-Epi_GEMs-V2309
Genes (46): PRSS23, MTMR12, NFATC2, SPATA13, RREB1, ZBTB44, TNRC6A, HIC2, COG1, ST8SIA1, TAS2R4, FURIN, ZC3H4, TTC33, PYGO2, MCRIP2, AP5M1, FGFR1, ARRDC3, PHF2, TIAM1, WDR89, GNA15, MAP1LC3A, C19orf47, HP, CRY1, ZNF721, PPP3R1, IQCN, OMA1, CEP162, MCOLN1, NSMAF, TFPI, ARIH1, KLHDC10, ZCCHC7, LCOR, CCDC57, LMOD3, DHX58, PEX26, DSE, EGR1, SLC39A10

Column: pcbi.1010761.s009.xlsx-Epi_GEMs-V2310
Genes (44): CPLX1, GPATCH2L, MGLL, BCOR, VPS11, S1PR5, PPP3R1, CDK17, RANBP2, AKAP8, TMED5, ZBTB4, CUTC, TDP1, EPHA1, ORMDL3, DDX60L, TMEM106B, JMJD6, LETM2, CLEC16A, CDH13, KLHL21, CMTR2, ACTC1, STC2, PATL1, MDFIC, ZCCHC7, CDKN3, HMGCS1, STMN1, UVSSA, S1PR1, GALNT10, KCTD7, PPP4R3B, MNT, GASK1B, ABTB3, ARAP2, ZCCHC2, PBX2, SYNGAP1

Column: pcbi.1010761.s009.xlsx-Epi_GEMs-V2311
Genes (47): HDAC10, KCTD13, FEM1C, HERC5, TMEM158, CBR4, PRKAR2A, NAPB, GAB1, ATM, LMBRD2, SPIN2B, TAF1C, FAM24B, ANKRD49, MFAP4, FAM53C, SCRN2, PTPN9, SOCS3, BLM, FCRL1, HS3ST3B1, CGAS, STK39, CDK11A, HSPA2, RRAGB, MT1H, ZNF507, FUT7, FASLG, TRPV2, TENT4B, DNAJC27, TRIM73, CCR6, SMAD5, ATOSA, LAMB1, SWSAP1, MPV17L, IRAK3, SGSM1, TPK1, ZNF570, ZNF48

Column: pcbi.1010761.s009.xlsx-Epi_GEMs-V2312
Genes (46): CD302, MGST2, HIPK1, RASD1, TMEM120A, SECTM1, SPTY2D1, RBM22, METTL15, TXNIP, ZRANB1, SGK3, LEPR, CC2D1A, ATXN7L1, UTY, AP5B1, SDR42E2, ST6GALNAC6, WWP1, ATP13A3, RIPK3, CCDC71L, TMEM33, IGF1, ZNF441, GPR155, C3orf62, EIF3C, FOSB, CDKN2A, JADE1, ZNF785, HOOK3, P2RY11, WDR59, ZNF512, WIPF2, AP5Z1, LMBR1L, TNFRSF10A, LASP1NB, AKAP17A, SELENOP, RGPD5, CES4A

Column: pcbi.1010761.s009.xlsx-Epi_GEMs-V2313
Genes (43): ZNF517, FBLN2, LGALS7, ICE2, EZH1, SLC9B1, EAF1, CEP295, BRWD3, TRAPPC10, MMP11, BRD9, UXS1, PRH1, CRYZL1, SGSM3, TMEM164, PPM1N, SLC25A40, DENND1A, MPRIP, PCID2, TOR1AIP2, OTULIN, PEX1, ATF1, LTC4S, RAD54L2, GAPVD1, GAK, COG3, GMCL1, CD160, SH3YL1, ZNF16, FNDC3B, TYW5, MTMR12, PSME4, TPM1, DENND4C, ARMCX4, CHMP7

Column: pcbi.1010761.s009.xlsx-Epi_GEMs-V2314
Genes (45): NCDN, ZNF222, YBEY, DOT1L, HTRA3, P4HA1, PCED1B, RCN3, MDM2, SLC35E1, TNFRSF13C, TTN, SYK, FCAR, KIAA1958, DDX39B, FURIN, KCNQ1, ALDH5A1, TSHZ2, STK11, CHMP6, NPAT, BEST1, EHBP1L1, ADTRP, ZNF654, CASC3, SC5D, SKIC2, SYNGR1, CCNL2, KLHL26, SH3BGRL2, P2RX7, TUT1, SPATA2L, PLEKHN1, CAMK1D, ASTE1, UPP1, ARHGAP12, TCN2, SLC20A1, AGO2

Column: pcbi.1010761.s009.xlsx-Epi_GEMs-V2315
Genes (48): SPEN, ARHGEF6, ZNRF1, ABCA1, TPM1, SRGAP2B, SP140L, LYRM1, FHL3, RANBP6, CTCF, KREMEN2, LRRC8C, TK1, VCPKMT, DOP1B, HMGB2, KIAA0040, SULT1A3, CLEC2D, MED14, C5AR1, KDR, ASXL1, SLC36A1, RNF157, CDH23, HEATR5B, KICS2, EMP2, PPM1K, AP1M1, CENPC, ATP8A1, KDM2B, ZNF74, PLCH2, ZNF557, IL2RA, PSEN1, TTC22, DCAF1, UACA, ZRSR2, NAIP, SUPT6H, LGALS9B, C16orf54

Column: pcbi.1010761.s009.xlsx-Epi_GEMs-V2316
Genes (49): HRH2, USP51, HLX, ANKRD36C, ANKMY1, ABHD14A, R3HDM2, DGKD, MAN1C1, NAA30, DIS3L2, GPBAR1, CCDC170, SEMA6A, IRF7, HAUS3, C2CD2L, PAXBP1, ZNF611, CNOT8, SLC9A6, FBXO9, KCNJ2, SHPRH, SLC2A11, USP36, SHROOM1, ANGPTL2, CST1, ABHD3, FIBIN, ATP11B, FBN1, TTC38, RAB30, EMP2, YY2, ZBTB24, MTMR6, TNFRSF21, PGLYRP2, ESM1, TMEM127, BCO2, NEK7, CAPN10, ZBTB33, KCTD12, CXCL11

Column: pcbi.1010761.s009.xlsx-Epi_GEMs-V2317
Genes (43): ATP6V1A, SEMA4F, SMAGP, CREB5, SLC25A45, KLHL12, ZNF251, PANK3, C1orf56, PPP1R35, ACCS, RNF38, LRIF1, PCSK5, RFXAP, RAB11FIP2, MED23, MADD, NFKBIB, MDM4, SOS1, DUSP28, CGRRF1, KHDC4, EDEM1, S100A13, LRRC32, ENO2, ZNF420, KLK1, DBF4, MLXIP, POC5, NLRP12, ENC1, ZNF500, SLC25A36, RBP1, SNAI2, ZBED2, CALCRL, UBR4, PRSS22

Column: pcbi.1010761.s009.xlsx-Epi_GEMs-V2318
Genes (44): MPRIP, NABP1, TBC1D2B, PMAIP1, HDDC3, HSPA6, MON2, PM20D2, KCNK6, RNPC3, CAMKK2, ARHGAP17, CABIN1, RALGDS, SEMA3A, MIB1, AARSD1, PAN3, EXOC2, ABHD14A, RASA2, PURA, PHKG1, PATZ1, SNX27, CRLF3, ACTA2, FIG4, PARP6, GRAMD4, ZNF335, PRKX, BDKRB2, DUS2, ALG12, MTMR1, RETREG3, CNST, IGF1, ZSCAN12, IGFLR1, MED23, SSH1, ZNF263

Column: pcbi.1010761.s009.xlsx-Epi_GEMs-V2319
Genes (46): RLF, PHF6, SLC39A9, ZBTB10, CPSF7, MRNIP, SLC7A5, STRIP1, CAMK2G, SNX22, SETDB2, CCL3L3, AP5B1, MMAA, PPP1R12C, PILRB, NAA16, ZNF432, FOXO4, POLM, ZNF502, DYRK1A, PHLDA2, AARSD1, WDR44, QRSL1, TTC33, XPO1, MTFP1, MLLT10, RFX2, NABP1, GALK2, LENG1, YJEFN3, GZF1, RETREG3, CREB1, SIT1, TBCD, XRRA1, LCAT, WIPF2, ZNF493, STRN, SCLT1

Column: pcbi.1010761.s009.xlsx-Epi_GEMs-V2320
Genes (44): ULK2, NPEPL1, HEPHL1, PEX6, PILRA, TMEM158, PPM1A, ZNG1E, STK11, TTPAL, WDFY3, ZNF41, ZNF432, SCN9A, S100A11, CSGALNACT2, ERP27, UNKL, MAP1B, SERAC1, S100A16, NTNG2, URI1, ICA1L, SUPV3L1, CST3, COL1A1, REL, ZNF551, ANKFY1, ERCC6, ZNF585B, ABL2, ERO1B, SNTB2, FBXW11, CLMB, CCDC7, KMT5C, BAG5, SP140L, CENPB, AP4S1, CLCA2

Column: pcbi.1010761.s009.xlsx-Epi_GEMs-V2321
Genes (45): TTC13, THBD, PLBD1, ZBTB49, SLC30A1, ZBTB20, IQSEC1, RAD1, FBXO41, EDN1, ZNF319, PURB, EML2, NMB, HK3, CERK, NSUN6, PRMT7, ZNF266, ZNF180, PDE4DIP, RNF6, OGG1, CASP2, PABIR2, HPGDS, C18orf32, ORC2, TBK1, SLK, RAB4B, EPG5, POU2AF1, PXN, EXOG, HMGCS1, WNT5A, NPRL3, NUMA1, SENP6, CLK2, HSPB1, ZNF160, KMT2D, TMEM158

Column: pcbi.1010761.s009.xlsx-Epi_GEMs-V2322
Genes (41): SNX13, KLC1, NUP58, MNT, NNT, CWC22, TMEM63A, VCL, INPPL1, PPP1R15B, TAB2, TMEM170A, CD177, AP1M1, DIPK2A, NDRG1, FLVCR2, WASHC2C, TRMT2B, KLHL21, KLF16, FOXN2, HIVEP2, RANBP6, UBR2, SNAI2, RASGEF1B, TBL1X, CEBPD, SLC39A8, GPR155, MRPS24, PYROXD2, CAMK1, SPI1, AVL9, ARHGEF40, C1orf174, ANKS3, PAN3, GRHL1

Column: pcbi.1010761.s009.xlsx-Epi_GEMs-V2323
Genes (45): POLI, SLC25A24, GCA, CEPT1, ERCC6L2, CLDN15, HECA, VPS13B, KLHL15, DES, PRKCA, UBXN2B, FAAP100, WWP1, ADAM17, TSC22D1, TOM1, SLC35A1, HOMER1, FAM53C, NRDE2, DGCR2, CCDC18, CEBPD, GLUL, ITGA4, ENO3, KIAA1143, BCO2, IFITM3, ZRANB1, DGLUCY, MMP17, C11orf71, RPP21, AGTPBP1, SERPINB7, VPS11, CHD8, C1orf56, OLIG1, LRP3, RAB11FIP4, ALG13, ZNF420

Column: pcbi.1010761.s009.xlsx-Epi_GEMs-V2324
Genes (44): THBD, HYAL2, C19orf33, CTSO, NEMP2, TRAK2, SMIM8, AMMECR1, ZNG1E, TMEM135, ACOT4, SIPA1L1, POU2F2, NBPF14, ZNF155, TUBA1A, NGDN, GNAO1, PMEPA1, ATP6V0A1, ANO6, JADE1, RPS6KB1, CCPG1, CASP2, SMC1A, ZNF606, TXNDC11, TNFAIP6, GATAD2B, ZDHHC21, PEX39, ID2, DENND1A, OTUD5, RNF103, COX18, VPREB3, ITPK1, INO80D, NF1, CNST, NFKBIB, CIPC

Column: pcbi.1010761.s009.xlsx-Epi_GEMs-V2325
Genes (43): KYNU, SAP30, AFAP1L2, ZFP14, ADAM15, ZNF502, PADI2, DDX51, SMCO4, FOXO4, ADCY7, JSRP1, FGFR1, NOP9, MARK2, PCDH1, ATP8B2, ZNF75A, ACCS, USP12, MYO1F, NFAT5, GLMN, URGCP, CHMP7, INAFM1, CPPED1, ZDHHC1, CBX4, CENPC, CKAP2, CAPRIN2, STRBP, AKR1B10, TUT7, CLDN7, THRA, ZBTB41, ALPL, C21orf91, CDK19, KDM4B, CAPN15

Column: pcbi.1010761.s009.xlsx-Epi_GEMs-V2326
Genes (45): ZCCHC24, ITPKB, MMP2, ANKRD42, RNASEK, ABCA7, CCNA2, ZBTB37, LPCAT1, TRIM39, KRT78, RDH11, APAF1, EPC2, CNNM2, PLAG1, LIMK1, ARL17B, ZNF780A, RAB29, SSX2IP, ARID2, CDC42EP4, YPEL1, KLF9, DTX3L, SLFN12, ZNF345, TSC2, HEATR3, ERO1B, NOMO3, LEAP2, MLLT6, RNF43, SLC40A1, MARCKSL1, TP53INP2, POLRMT, LCOR, PHKG1, SLC26A2, LIMD1, SKIC3, FANCA

Column: pcbi.1010761.s009.xlsx-Epi_GEMs-V2327
Genes (43): TRIB3, CAVIN1, SENP3, NFX1, MBD2, PPP1R3E, OAS1, RBM47, RBKS, CCDC88A, PRKD3, ABCB7, ARMH3, CLSTN3, GDPD1, LZTR1, TNFSF13B, SIPA1L3, TSC2, CKLF, CRIP2, ANKRD17, PPM1F, BRD3, BCL2L11, IFI30, MOSPD2, ARHGEF6, PTGER4, FBXL5, TUBB6, NLK, ELMOD3, ABTB3, SH2B1, S100A14, SPARC, PRKAG2, AJM1, HOMER1, GPAT4, LRRC37B, PLPP1

Column: pcbi.1010761.s009.xlsx-Epi_GEMs-V2328
Genes (47): TCHP, CEBPB, ACOX1, RANBP10, CPEB3, TMEM191B, NELL2, ZBTB39, ATP13A3, BTBD7, DNAJC27, ZNF284, C5AR1, FRS3, AGAP4, AMFR, WDR76, HDAC10, PBX4, CENPT, VPS45, IRGQ, ZNF397, BTN3A1, TMTC2, MMP9, TASOR, CCDC136, PRSS27, NBPF9, MRPL53, MYBL1, ZMIZ1, TSHZ1, RASD1, ASPSCR1, APOBEC3D, LMBR1L, POGZ, GPM6B, SGF29, LRRC37B, MDK, TENT2, ECD, MTRFR, BEX5

Column: pcbi.1010761.s009.xlsx-Epi_GEMs-V2329
Genes (44): TOP2B, SNX18, CENPL, AKAP12, TENT4B, HACD4, GCC1, JOSD1, JADE2, PDZD8, KCTD7, TTC7A, MTHFR, ZNF333, SPATA33, UBA7, FAM199X, HRH2, PWWP2A, TMEM86B, MRE11, BCL2, SLC22A15, SOCS7, ABL2, NLRC5, C3orf62, SLC30A7, PLPPR2, VAV1, ZNF761, AP4S1, RUFY2, STK24, SERPINB13, ETS2, SELENOO, ZNF669, MRTFB, SLC2A13, MAP2K7, EXOC3, ZC2HC1C, SLC16A6
